Paper: PMC5496479
Source: Rummagene, which extracts columns of genes from supplementary tables. Genes are given as human symbols even where the study used another organism, and not in the table's order.

Column: main.nxml--Samples
Caption: at lower levels in ccRCC compared to normal renal tissue (P ≤ .001; see **Table 3**)  Summary of Differentially Expressed mRNA in the Screening and Validation Cohort of Real-Time PCRFold ChangeATP5A1ATP5BATPAF1ATP5C1ATP5DATP5OATP5F1ATP5G1ATP5G2ATP5G3ATP5IATP5S
Genes (12): ATP5PO, ATPAF1, ATP5ME, ATP5MC2, ATP5F1A, DMAC2L, ATP5MC1, ATP5PB, ATP5F1D, ATP5MC3, ATP5F1B, ATP5F1C
